Paper: PMC12721125 (part 62 of 164)
Source: Rummagene, which extracts columns of genes from supplementary tables. Genes are given as human symbols even where the study used another organism, and not in the table's order.

Column: peerj-13-20467-s006.xlsx-c5_go_v2023_2_Hs_symbols-Unnamed_157
Genes (1048): NF1, BST1, CLU, CTTN, SLC24A2, EYA3, TOP6BL, CNMD, BBS1, SRC, OPTN, CLN3, GPER1, PTK2B, OR1Q1, HSF1, CEACAM21, SLC25A51, TGFB1, FHL2, GATAD2B, SMOC2, CCL7, PFN4, PLA2G12A, OBSCN, KCNJ8, CD7, EOMES, HRAS, SEPTIN4, ATP2B4, TPCN2, SIRT2, CFL1, TRPV1, XK, LAT, ESPN, SMARCB1, FGF20, PRKG1, DOK2, SCN11A, SGCD, ROCK1, GPAM, IRS1, FOSL1, FGD1, IK, CD180, PDGFRA, NPM3, CTU2, CSPG4, CCNI2, CAMK2B, RNASE1, BTNL8, FLOT2, SYT2, SLC38A5, CCT8, HLA-DRA, CDS2, CALCOCO1, IL18RAP, TP73, CCPG1, TTBK1, TENM4, NDUFS7, RNF10, HSD17B11, HSBP1, TTC36, TNFAIP1, GGA2, PROK2, KCNG4, DACT1, GRK1, SEPTIN7, CEP76, CHD6, PTPN22, TPCN1, CHCHD3, STOX1, GFER, METTL15, BLVRA, CCL4, CA2, SDC4, DOCK8, TAF9B, MAP2K5, FBXW11, KDELR1, AKR1C4, KCNJ11, TLR3, CTNNA2, STAC2, CLC, FBH1, STK33, CLCC1, USH1C, ATG14, FZD10, PRDM16, NFIA, CDK5R1, CTC1, SCNN1B, APOC3, RYR1, IL2, OSTN, IL17RA, KCNJ6, POLE3, MANSC4, DSCAM, VEGFA, HDAC4, ELAPOR1, MICA, IQGAP1, HIF1A, GOLGA6D, CEACAM8, CCN3, DCTN1, CNOT7, CACNG4, PPP1R3A, NUDT19, PIP4K2A, MASTL, RNF217, PTPN6, WNT7A, RAC2, UCN2, LSM2, CACNG3, MYB, CD200, TSPAN14, SLC4A8, NPAS2, ZRANB3, NOS2, SUPT7L, L3MBTL3, AXIN1, EBI3, BRI3, DNAI1, CHRAC1, FOSL2, ATP6V1D, FGA, CLOCK, ZC3H11A, HDAC5, MYBBP1A, STAT5B, TNFRSF21, CHUK, PKP2, CDC14A, TET1, OR2H1, F2RL3, VPS37D, CHRD, LRTM1, KIF20B, HLA-DRB1, GTF3C6, RPL23A, TBC1D24, CEACAM5, CRTAM, TAFA5, PLA2G7, TNNI3, IL2RA, MAD2L1, EXPH5, KLRG1, ASS1, RANBP1, ALOX12, EIF3A, DDX39B, RANGRF, CLDN5, MTUS1, PTPRS, PTEN, SLC38A2, GATA1, EXOSC9, RIOX2, CKAP5, TFAP2A, CFP, CDC42BPB, VEPH1, PRKN, CAPN10, GALNTL5, SELPLG, GCH1, DDB1, DDIT3, MMS19, MITD1, C9, NDUFC1, GATA3, PDGFB, RC3H1, SLC15A2, COX10, CARD8, FADD, NODAL, SP9, MAPK13, SYNJ2BP, KCNMB4, PKD2L1, EFR3B, IRAK4, CALM3, SPG11, TTBK2, NOTCH1, GAS6, PRKAA1, RAMP2, DOCK7, CELF4, CAPG, XRCC1, MFSD1, EIF5AL1, SLC5A12, UNG, KIF9, PRNP, H4C1, SARM1, SYAP1, RAB3IL1, DPT, DNASE1, FBXO3, FLT1, NOP2, PLK2, IER3, LGALS8, TMEM170B, VCAN, RIOK1, IL37, CEP63, HLA-G, TMEM38B, HRNR, CCND2, CPNE1, CPNE3, COX8A, ZIC1, RDX, PGLYRP4, CCT6B, EML1, OTC, SEPTIN5, KLRC4-KLRK1, ATP2C1, CCL15, CEP85, KCTD10, MEGF8, CX3CR1, BTG1, CDC73, GFI1, KRTAP4-5, KDM1A, CSK, RPL26L1, NEMP1, CEACAM1, ROR2, SAA1, HAPLN4, GP1BA, DTYMK, SLC34A2, EEF2K, THY1, HRH4, PRKD3, PRKD1, HTR3E, GIT2, P2RX4, RINT1, MYO18B, TMEM95, FBN1, SLAMF6, EME2, PCOLCE, PDPK1, RNF126, MYO9A, NSMCE3, PLA2G2A, MFSD2A, GSTO1, BLOC1S1, CCL26, TM9SF2, POU4F3, KASH5, G6PC2, EPB41L3, DKK1, CPQ, ISLR2, TRIOBP, NUP62, FOLR1, STK11, FCN1, PPA1, SMAD7, WNK2, PIAS1, TRAF6, DMRTC2, FCHSD2, CTDP1, KCNH2, LAMC2, PLEKHG4, SGO1, CD81, NOS1AP, TSGA10IP, SH3GL2, CEP120, MGAT4D, SLC9A5, GPR37L1, UBA1, CNTRL, PIK3CA, CEBPD, ERCC4, CCAR1, EHMT2, CACNA1G, GMFG, PLA2G2E, GNA12, PTPRD, ATG4C, DHX16, RAP2C, CDH26, CCT2, RASGEF1B, CIB1, PLOD3, ELK1, MYCL, VDAC2, SPOCK2, GAS2L2, FOXO1, PSG9, BMS1, TRIM6, NABP2, CYP27B1, TNC, RBM24, USP32, NPY1R, BCL2, NQO1, MAK, LRP8, TRNT1, NEUROD2, GLUD1, FZD9, CCL2, CAMSAP2, TRIM54, DET1, ZBED6, DIS3L2, PAPPA, RAB3GAP2, CUL5, GPR18, MAPRE3, CRKL, TOMM70, IRS2, FLT3, NCKAP1L, SPIRE1, MYOT, INSRR, MRPS27, GRPEL1, DAGLA, PLXNA1, CDKL2, TFAP2C, SREBF2, SEC23IP, RAPGEF3, CSNK2B, HCRTR2, IFITM2, DNAJA1, GAR1, CYP4F3, EREG, NIPBL, SHOX2, PIGG, MAPT, IFNL1, CD86, WDPCP, TACR2, CCDC69, GID8, PIGF, TLR2, DHX36, IRF2BP1, HOXD10, RAC1, BRCC3, MAP2K7, COPB2, CYP2R1, CST4, SETD7, EPPK1, SLC25A41, BMP5, SUV39H2, NRARP, IKBKG, NOD1, LPAR1, PRDM5, GGTA1, TNF, CARD10, SLC39A12, ITGB1, KRT15, ORC5, ELAVL4, OCLN, SNTA1, REN, NFYC, GZMH, OXR1, SLC7A5, GUCY1A1, WDR90, IL1B, UNC5CL, TMED4, GPR135, SIRT1, MMP13, IL10, FSTL4, GPR15LG, MS4A1, ITPKC, FMN2, DIO2, ATP5ME, COX18, RETN, PTGS2, UCN, HS3ST5, SPACA5B, CD34, ZC3HC1, OR2T11, NOD2, STAU1, BAK1, CHRNB4, PPHLN1, CDKN1A, LSM8, FOS, BHLHE23, LPCAT1, PITPNB, CYP2D6, FXR1, FOXP3, RNGTT, CDY1, PLA2G6, DACH1, PIK3CG, TTLL1, PLA2G4A, NR1H4, CCNA2, JAKMIP2, PROC, MUL1, SUSD2, SDHAF3, DIAPH1, MSTN, CAV1, DEFA6, SPRR2G, ENPEP, MYD88, BIN1, KPNA7, BBS2, KCNS2, BUD31, MBL2, FBXO7, USE1, MAPK14, WWTR1, OIP5, CNTD1, RAN, RAB3GAP1, ECT2, GPR35, CCL5, DHX9, FOXRED2, FLCN, UQCRHL, MT-ATP6, DNAJB7, CETN3, STX4, MECP2, MYBL2, EYA2, C1QTNF1, DCTN3, DPF2, SERPINA2, SLC9A4, ZSCAN4, PRKCZ, WFS1, MAPK8IP1, COL15A1, HOOK3, YAP1, GLRX2, CDH8, PPARGC1B, RPA2, SCT, WAC, EGF, TONSL, IFT140, NBN, MDM2, SLC1A1, CEMIP, RPS3A, CD3E, GRM5, ISG15, MET, LEF1, TXNRD2, NUP107, FUT7, MED27, PRKDC, VCP, GSK3B, BRAF, ITGA5, PINX1, NES, FCGR2B, SLC35F1, CD276, RPH3AL, CLDN23, C1QC, RCHY1, FASLG, PRLR, USP31, LRIT3, HEXIM1, MICAL1, ERBB2, SLCO3A1, CDH23, LILRB3, HTRA4, CNNM2, FMO2, GRN, GRPR, SPEF1, SUMO2, PTPRJ, PDHA1, B3GALT2, WASHC2C, PPP1CA, TNFSF15, C2CD4B, PCBD1, RASGRF2, CHADL, BRCA2, NEDD4, HNRNPD, EPRS1, EHD2, TH, CEP192, LRIG2, E2F7, OR2A5, SPI1, NOP9, BICD2, TPR, SART1, PARD3, BACH2, EDN2, SCD, PMAIP1, CREB3L1, RBX1, LYN, HVCN1, LARGE1, NSMF, SLC17A7, TIMP1, CHST5, TRAF5, NEXN, DIP2A, PRDX4, KRT79, BCAP29, PAX8, THAP4, CD8B, CCDC186, GIP, CLIP3, GSN, G3BP2, TIMM44, NFKB1, CLEC4G, GBP5, UBL7, AQR, SLC35A2, PARK7, IL1RAPL1, PLXNA2, GABRA3, SLC38A1, ZNF385A, RIT2, MESP1, SLCO1B1, PDILT, IFRD1, MAP4K1, SCIN, NUDT15, PDCD6, SLC27A1, PIK3CD, ATP5F1E, SLC6A6, SMYD2, PARVG, PAFAH1B1, PTPN23, POLDIP2, CIITA, RPS15A, MTOR, IKBKE, COL9A3, CASR, NCAPG2, MAS1, CHTF8, RWDD1, HEXB, BRSK1, MAD2L2, TTK, SGMS1, TRPM4, PCK1, SNRNP70, LAMA5, SENP5, DOCK5, HMGB2, LEPR, TOB1, KCNMA1, PAX2, SUMO1, DYNLT2, DISP1, PRSS56, DSCC1, MAP3K13, DVL1, CHPT1, SNX10, GABRA1, MAPK3, RXRA, KCNA6, NPR2, FDXR, NLRP7, CCN6, NRROS, CLPX, HTR2B, LHX8, CEP131, PINK1, STOML2, SERPINB9, TRMT1, IHH, RHOC, STXBP5L, PPARGC1A, PDIA4, MAGI2, LATS1, PPP1R9B, CARD9, DYNC2I1, IL36A, SMARCA2, CLGN, SPRED2, TRIM8, SFRP1, SLIT3, SLC5A5, EIF6, KLHL40, HOXA5, CD96, SLC9A1, PPIA, CSHL1, COL8A1, NFE2L2, FRMD6, PCSK6, CNGA3, LMBRD1, RELN, NUMA1, HDAC11, IGF1, IL15, H4C9, DDX3X, DAAM2, PAFAH1B3, COMT, FRAS1, GID4, ESAM, WDR1, G3BP1, TSSK3, IFNG, NCOR2, IL6ST, CKS1B, B3GALNT2, E2F1, HPSE, YTHDF2, CSF1R, CDK2, NRP1, WNT5A, BICD1, RAB17, RTN4, SMARCA5, ENTPD4, FRS2, ZFP69B, CTHRC1, FAM20C, GAL, TCP1, EPHB2, GMPPB, SOD2, EPHA4, DGUOK, FGFR2, CHERP, DEFB1, ATP9A, FERMT2, PDGFA, CELSR2, TNKS2, PABPC4L, MYRIP, RPE65, RAG1, TBX20, HOGA1, DFFB, ITGAV, SOX12, KCNS3, SPON2, SORBS3, BCL7C, TP53, SLC12A7, RFLNB, OGT, EPAS1, SOAT1, LRRK2, CTR9, CHRNA3, ASAP2, CPT2, DNLZ, PGF, MYH7, LIF, PNKP, RC3H2, RGN, CCR7, SLIT2, NID1, NDUFAB1, CHEK2, CYP17A1, CAV3, GPAT4, RAP2B, SPHK1, CD300A, DRD4, GPM6A, STAC3, RNF8, CATSPER1, OSM, WRN, CEP290, S100A11, NT5DC4, SCIMP, HSPA9, DLG3, NOS3, ERCC1, CCNH, SERPINA5, EFNB3, MT1E, CDKN1B, ENTPD7, IFT70A, CXCR4, ATP1A1, UCP2, SRSF1, NEUROG1, TAP1, LOC102724428, TSC1, NDEL1, KMT2A, SLC9A7, EPC1, P2RX1, PTAFR, HLA-DQB2, RYR3, HSPD1, VSX1, CDK5RAP3, ST18, GPS1, PTPN1, SH3GLB1, TMEM201, FYN, BLM, HLA-E, RAB12, VPS18, WNT2, ILDR2, PGAP2, LMOD2, BMP6, SCARB2, HES1, TBL1XR1, DLG1, REST, POGLUT2, SETD2, RGS11, RIPK2, EN1, COPZ2, DRGX, RAB26, BLOC1S6, TAP2, RARA, TM7SF3, UNC13A, CFHR5, BOLA3, IL12B, PDK4, PSMD6, SCNN1G, TSPO2, PRKAA2, PPP2CA, HCFC1, BRK1, DCSTAMP, HTRA2, GLI2, NDUFB9, FBXO33, KCNE2, SMCR8, ARV1, EZR, HOXC11, MAOB, TRIB1, BRSK2, LILRA2, IGFBP3, NAPRT, CSNK1D, DHFR, POLD1, NDE1, TIMM10, KANK1, EPHB1, S100G, RNF6, PARD6A, BMP7, DNAH2, DIAPH3, CLASP2, PRPF8, LRRK1, MSH2, KRIT1, H3-3B, SASH3, SDR9C7, ITGA2, UQCR10, RGS2, GALNT13, RTN4RL1, CYFIP1, CSNK2A1, GH1, TOPBP1, TMEM63A, UPF2, TWF1, PAGE4, FBXW7, VTI1B, TAOK1, TRMT1L, GLRX, LAMP3

Column: peerj-13-20467-s006.xlsx-c5_go_v2023_2_Hs_symbols-Unnamed_158
Genes (1038): STAT6, TRIAP1, LEP, CCL24, GDF2, NFKB1, CYFIP1, PTK6, DAPK3, DAB2, MAD2L1BP, P2RX7, SNAPIN, MYCBP2, CPEB1, GABARAP, RETN, TPM1, NSD1, ZMYND11, RTN4, FES, FGB, OR10K1, MAP4K2, H1-0, B3GALT4, TIAM1, VEGFA, ZPR1, PPP1R3B, SLC6A7, EML2, SLC4A9, CCL28, FOXC1, PTGFR, TLR4, CDCA2, UBQLN1, CA3, CFLAR, YIPF4, FSTL1, PLAU, GPX1, EMILIN1, IL36RN, RCN3, CYP4V2, GABRA2, OOEP, CERK, OMA1, FGD2, CEACAM5, ITPKA, SYF2, LHX9, CSH1, JAKMIP3, CA7, MAPK1, ECM1, PSMD11, PLEKHG4B, SERPINA3, NOS3, PRKACA, BCLAF1, NUP133, PJA2, CEP250, KRT1, DYRK2, EPAS1, RPS16, HSP90AB1, MAP3K10, SPAG5, GSAP, EPHA1, PROCA1, CSF1R, SLC34A3, PDGFRA, HSD17B12, GATA2, TCF7L2, SETDB1, BBS2, SENP6, ZC3H11B, NDUFS8, DLG1, CEP43, NDUFA9, KRTAP4-6, DDB2, CDY1B, EHD3, BCAP31, VNN1, MARK2, CCDC77, ESD, DIO3, PCGF2, EPC2, CAPN10, IFT56, CLTA, FERMT3, PRKCD, PRDM2, SYP, SYT3, PARL, INHBB, ARAF, SLCO4A1, GHR, RGCC, IQGAP1, PTK2, NR4A2, FBXO6, CNTN2, RPAP2, HDLBP, GSKIP, TGFB1I1, NR1D1, HPD, FST, DST, IFITM3, SLC22A14, GABRA4, WNT16, MRPS28, CHODL, SLIT3, PATJ, CHFR, CELA1, KCNN2, IL12RB2, CD200R1, NRAP, WNT2B, RCC2, HLA-E, PTPRS, ITGB1, CAV2, DDB1, FUT9, PPP3CA, MGAT5, SRRT, CHRNA7, ROBO1, IKZF1, ZFYVE27, CDH3, TOP3A, GSK3A, DICER1, PKIB, NPY2R, ALOX12B, CD4, EDA, HCLS1, LMOD3, SMARCC1, KLRK1, BST2, ITCH, GBP1, RBM3, FMO4, PDPN, LBX1, RAP2C, LPAR1, DLG4, TMEM101, BCL3, USH1G, SIAH1, TAP2, SLC35A3, CTDSP1, WNT11, BLVRB, BIN1, DUSP22, CSNK2A2, TRAF6, KCNMB1, GNA13, NAXE, GPR158, STXBP6, CD96, WASHC4, SLC35G2, BICDL1, PARK7, SMARCA4, PROX1, PARD6B, HAX1, PEX7, CEP295, BTBD3, TRPV2, PPP1R9B, HPX, RNF41, COX7B2, TPR, RIOK2, HSP90AA1, CCDC51, AS3MT, BMAL1, TPK1, SRI, BRD4, SDS, KRT80, MAP3K4, PLA2G4E, FLRT3, TBL2, KIFC1, DDX3Y, RANGAP1, CPO, SLC18A3, CIB1, C14orf39, IRF2BP2, ATP6V1E1, LRP5, DAGLB, CFB, BRSK2, KPNB1, DYNC1LI1, DAPK1, RC3H2, HTR1A, PSMD7, ERBB3, PSEN1, FBXO38, GAL, EIF3B, PSAP, LRSAM1, SPRED3, PSMD9, FGF21, PNLIPRP2, WNK3, BTK, HDAC2, TUBG1, SLC5A6, LGMN, C1QL4, CHRDL1, CKS2, SPEF2, FOLR2, PDZK1, EREG, IL10, UBE2K, OCSTAMP, FREM2, EMB, OXTR, PTPRC, RFFL, CHCHD6, CACNA1H, DDX42, DNMT1, PIGG, NR1H2, KLF4, SPI1, PML, FCN2, DHPS, SLC24A3, ENO1, RAB31, TGFB3, CDC42BPG, RIF1, GALNT14, SHCBP1L, KIF26B, GOLGA7, CCL5, GGA1, CLIP4, PLXNA3, CACNG5, PTK2B, SHH, TTC8, RANBP2, ID1, NAXD, CDH4, TADA1, PHETA1, NEUROD1, MYOCD, DYNLT2B, GATAD1, B3GALT1, IL36R, PGAP1, PLCG2, KCNA7, MAPKAPK2, TYMP, FER, KCTD13, FRMPD2, TIMM50, DEFB1, CUL1, CDK5RAP2, DSCAM, FANCA, GPR139, RPA3, DNAJC2, GJA1, PUM1, IGF1, DCT, DEFB118, SERPINA6, NONO, XIAP, SCN5A, HTR2C, SCNN1D, SLC38A10, COPE, PDHA2, FLNA, TFDP2, LAMTOR5, CDK12, RHBDF2, CNBP, RPS6KB1, CREBBP, CD1D, CTNNB1, GPX4, CIITA, HINT2, GPR65, TRIM32, WWC1, NPM1, SERPINC1, GABBR1, G6PC3, PDPK1, FMO1, SDHAF3, REM1, LPCAT1, ENTPD8, NCR3LG1, CCNE1, NOD2, KCNE3, TRUB2, JMJD8, SOAT2, RAB3IP, KDM5A, GPNMB, TGFB2, CYP19A1, SMOC1, RICTOR, DEGS1, FKBP1B, TAL1, CRCP, USO1, SCN11A, CNOT9, CLASP1, CLN8, IL1RN, BTNL9, HRG, MELK, PLA2G12B, IL26, STX7, ATG16L1, RTN4RL2, PCOLCE2, CAT, CYP1A1, VPS39, OBSL1, DHX9, SAMTOR, CMPK2, NKD1, PRDM6, SHLD1, FZD4, RPL27, PTGIS, CD24, NFIB, RGS4, EDN3, IAPP, CDK5, FERMT2, IFI16, COX11, NDRG2, NAE1, CD44, CEP126, EHD1, GATA6, KDELR2, TGFB1, YAP1, RASSF2, MKKS, ASAP3, POLE4, LRP1, PIGH, SLC8A2, GPS2, HOXB13, HDAC5, P2RY1, RYR2, PIK3CB, HDAC9, GCFC2, MYO6, SERPINF1, POGLUT3, NSMCE4A, BAD, GPR183, NDEL1, UBA2, TNFAIP6, CLCN1, DUSP1, RPTOR, NUP62, CCT3, TFAP2B, MBL2, EDNRA, ISG20, CYB5R4, NR0B2, NEDD9, ORC6, WDR24, MMD, SWI5, EVA1A, AKR1D1, TNF, TOX4, CAVIN3, SGCZ, NF1, IFT54, PBK, RGS16, CFTR, NDUFC1, FRY, GOLGA8A, CAPN3, FOSB, BMI1, THY1, CLSTN1, TTLL3, NUSAP1, MYL2, SMC1A, F11R, PDRG1, TNFRSF14, NADK, RPS4X, SLC9A5, SPOCK1, SLC7A6, CYP46A1, CHD7, SLC12A8, UQCRC1, CD28, DOK3, CAMKK2, IKZF3, PAFAH2, LCMT1, CLRN1, SMYD3, TAPBP, TBX20, CHP1, IL12B, MAG, GGTLC1, FCGR2B, DNASE1, NHLRC1, FCER2, CLEC4A, BAP1, DHRS7C, NSMCE3, KCNT1, CEP78, CCL8, PRAP1, GRM7, CDK5R2, TNNT2, NT5E, MORF4L1, GDE1, DPF3, TRIM21, PPA2, CDK9, DCC, CDKN1B, RGN, SPRTN, PLIN5, OTUD5, DNAH3, IGF2, SRC, MICALL1, LRRK2, COLEC12, KCNA1, SCD5, E2F8, RGS2, PRSS57, SRD5A1, IL1A, TLCD3B, CHRNA4, ATP1A2, EPHB2, ISY1, FBXO30, MYOD1, TRPV4, DOCK9, KEL, CYLC1, SIX5, IST1, ATG4D, EP300, BMP7, GRPEL2, ITGA2B, MAPK8IP1, CSPG4, FBXW7, SCAMP1, LILRA4, GARS1, MEA1, DMD, SASH3, GH2, DLAT, VHL, FASTK, GP1BB, SLC39A10, RAB13, IL22RA1, WRAP73, STAC3, SPACA6, FYN, RNASE10, CNOT1, DNASE1L1, SPOPL, PLD6, WDR19, CEP290, WFIKKN1, NCKAP1L, FASLG, RPA2, NID2, CARTPT, IL16, OST4, GIPR, OSBP, LRP2, TSSK6, ITPKB, TYK2, ZBTB20, DHX36, CARD9, PLXNA2, MMS22L, PAK1, ESPL1, MSX1, NOX4, COL18A1, TYRO3, DLG2, F2, CCNJ, GID8, SRSF3, LANCL2, RASAL3, GSG1L, TRMT10A, NPPC, DNAJB8, MAPK14, EGFR, PIK3CG, DYNC2I2, FECH, SYK, LUC7L, SFRP1, MMRN2, GAS2L3, NOTCH1, IFT172, LHX3, KAT5, UCN3, RAC2, CCNB1IP1, HFE, CPE, PON1, ATP5MF, ZDHHC15, ELOVL1, CD300LF, NR3C1, CSK, SOX9, RPH3A, LGALS1, SNTG1, HOMER1, RAC3, DSTN, STAT3, LRTM2, GH1, CDC14B, RPL24, TP53BP2, USP32, PADI4, KCNH1, CCL16, GGA3, TFPT, ATPSCKMT, TELO2, GRIK1, IL20RA, SHROOM2, H4C11, PROKR1, NUDT7, SNRPA, PRKRA, CAMSAP3, ITGB2, FXN, CAV3, SPP1, SPIRE2, XRN2, BRD2, SMAD1, DBH, MESP1, CDKL5, CCNI, CERKL, SPOCK3, BPIFA1, EZR, PSIP1, ATP5F1A, CCN6, UNK, RNF168, ATP6AP1, SVIP, IK, NEK2, RYR3, S100B, PKD2, CLPP, ISLR2, ECD, EML3, HAUS1, TXNRD3, UHMK1, PCK2, KLHL41, BID, MAP3K20, STRA6, DLL1, IFNL1, POU6F2, SEPTIN8, GALR2, TAF10, NSA2, CCNB1, GZMK, TWF2, SLC15A4, CTLA4, HOXC13, HLA-DRB1, GOLGA2, SLC8A1, IL2RG, OR1S1, NOL3, KLRG2, WRNIP1, KCNS3, MECP2, LGALS9, GPAT4, SVIL, CST5, APOD, HEXIM2, CDC123, EIF5B, INSL3, TOPORS, HLA-DRB3, SDCBP, PRKACG, TRIM62, CEP57, CCT7, SNCA, BRSK1, MAPK3, UQCRQ, TPI1, RFPL1, SHB, SH2B2, COMMD1, CCND3, MBOAT4, IRS2, IQSEC3, SIRT1, CCDC62, CYP2C8, CD70, SLN, CORO1A, BMP6, PPM1A, CLMN, BIRC2, ERBB2, PID1, MYB, CD109, HLA-F, RAMP3, TRIM16, ITGA8, CEP131, PPM1D, CAV1, RAP1A, RNF7, CNEP1R1, BLOC1S6, DAB2IP, IL4, TNNC1, AXL, NACC2, SLC9A9, VPS28, RUVBL1, F2RL1, TMX3, UBR4, TTBK2, IL36B, INPP5D, LSM4, SEC24A, HPRT1, TMEM64, GNA11, OR2T12, SH3GL3, KRT16, STX1A, OR2H2, DISC1, C5AR1, SPRR3, CADM1, PTPN3, TRAPPC10, DHX35, GRAMD2A, RAB3GAP2, PTPRG, HYAL2, HDAC1, DRP2, EID3, SOX13, ERCC2, CXADR, TRIM72, NCAPH, CFAP100, GATA4, GLI3, ZNF365, GLI1, SELENOT, MICB, PGAP3, NEK7, KRAS, MEMO1, RHBDF1, HESX1, SLC17A8, PAH, PRKD2, COX18, PKDCC, WDR1, CEND1, VIL1, NPC1L1, MLC1, NDUFC2, DKC1, TRMT2A, CNNM3, C1QTNF12, FIGLA, RO60, CEPT1, TFIP11, HSPB1, PDLIM1, BSG, DLG3, GPR61, PAPPA2, IL18, CKLF, TFF2, PRKAG2, DDR2, RAG2, CITED2, CRABP2, USP4, CDH9, SIX3, EYA4, ZAR1, MT-ATP8, PCBD2, SELENOS, PPP1R16B, LAT2, P2RX5, HAND2, CCN1, CAMK1, CTNS, DNAJC27, SCX, TBL1X, IKBKB, BRIP1, GLRX5, DHX58, NBL1, PIP4K2B, MT1F, PTPN22, SERPINB3, CLDN24, CARD14, GRK4, SMAD2, LAT, NFIA, TRPM5, DTD1, MICA, XBP1, CDKN1C, PABPC5, LDLRAP1, TPCN2, USP47, SLCO1B3, PCM1, PPP2R1A, CACHD1, PLA2G2F, HOXD9, HERPUD1, SLC25A42, CTH, EGR3, MED30, UCP2, GTPBP1, CCR7, TRIM71, PDIA6, RAB5A, SCRIB, TIMM13, CEP97, TAOK2, ATAD1, TNXB, HLA-DRA, SIRT6, STAM, FOXA2, POLD2, FOS, PSMA1, EPC1, EPB41L5, CD8B2, ZNF501, MYPN, KCNIP2, HSPH1, LFNG, HINFP, RASGRF1, MARK4, BBS4, MFF, SNAP25, TSC1, FUT7, TNFSF18, FAT1, CDC37, MLST8, NEMP2, WBP2NL, CAMK2D, PDGFRB, UNC5B, OR2A7, TRPA1, CHST6, NUPR2, SST, CFI, CISH, CITED1, HADH, KCNJ8, ENPP3, MAP4K4, DOCK8, CACNG4, TBXA2R, SLIT2

Column: peerj-13-20467-s006.xlsx-c5_go_v2023_2_Hs_symbols-Unnamed_159
Genes (1018): PAX6, TP53, PRDM7, IGFBP5, MNS1, LUC7L2, IL1B, MYD88, PARK7, STAC, TLR6, CCL2, SDCBP, SV2B, CLDN25, TRAK1, UBQLN2, TMEM9, DIAPH1, MON1A, RAP1B, TLR9, CUL5, CYP2C9, DHH, RNF2, NSUN3, BTK, CREBBP, OR2AE1, HYDIN, GRN, SP1, ID2, GAS6, CLEC4E, PYM1, KCNH2, DAB2IP, DDX3X, TRPC5, PCSK6, SERPINA7, CUL2, MSN, EGLN1, FEZ1, CD200, GALNT15, PACSIN1, PTPN11, HRNR, ATP5F1B, RGS4, DNAJC9, OR2T2, PER2, PLXNA4, CCL17, TP53BP1, GCN1, HEY1, GP5, TTC8, SRD5A2, CENPF, FIS1, ERCC2, DNAJA1, KDR, DDRGK1, PRDM14, CAMK1D, LSM14A, ARF1, DBI, IRF4, KAT2A, CYP51A1, DCTN1, METTL16, CNNM4, TM9SF2, NKX3-2, ENAH, IBSP, TREH, EIF3C, FER, CRAT, TADA2A, SLC25A47, SLC8A3, PIGK, FGF12, POMGNT1, DNAJC1, VPS41, FH, HPGD, LRP1, USP7, IGSF1, WDR48, KCNAB1, FOSL1, RANBP3, CD2, TAOK3, ERF, PPM1A, LRRC8A, ITSN1, ITGA3, TAF1, FSTL3, TRAF3IP2, PLA2G10, DMD, CARD8, PPP1R3C, PLPP3, PASK, TIAM2, CLSPN, E2F1, CCL7, TRIM27, CA5B, EDN1, POLD3, IFNA1, TRPV4, UVRAG, PEPD, TRPM2, RAPGEF3, PIAS1, PIM1, CCNI2, SYAP1, CLCN2, FRS2, TTLL4, PDPN, DYNC2LI1, SERPINA4, CAPN2, TGFB1, SMARCB1, NECTIN1, PTGER4, RAB17, IGFBP1, FBXO39, OFD1, PTPRM, CAV1, LGALS9B, LARP1, RPS4Y1, VIP, SRSF7, NOP53, SERPINH1, LY6K, IL5, HSPA1A, CAPN3, DLL1, PLA2G1B, CLASP2, NPR2, CSNK1D, RABEP2, SHOC1, NEFL, CDH5, CCR2, TUT4, B3GALT5, CYFIP1, DDX4, LTBP2, MYO7A, ALOX15, BACC1, COCH, NR1H2, SMC2, OR2I1, TRIM72, HLA-DRB3, RNFT1, CCDC78, HLA-F, GLI3, PLEC, NAE1, PRKCB, SLC2A1, EPHA10, PARP1, LTBP1, GPX1, SAMD1, RAB23, BDKRB2, BABAM2, CDKL1, CLP1, NMI, NDUFA1, RPL38, KLRC4-KLRK1, PLXNA1, GOLGA8B, KEAP1, SMARCC2, P2RY1, LDB1, LASP1, LZTS1, DLL4, RUVBL2, SLC22A13, TSC1, ITGB3, MFAP2, CHRNA7, CHMP1A, IL36B, CASP1, TTBK2, TIMM8B, ORC4, MAP4K3, OR1S2, SIRT6, OGG1, DNMT3A, FAT3, SLC12A9, CASK, FBXW8, CD302, PTPRJ, TMEM88, SOD2, CDCA5, NPY5R, PRPS1L1, TGFBR3, TGFB2, WDR45, MRPS30, CDY2A, DLG3, HTT, DIP2B, SVIL, ZHX2, GSG1L, CDHR1, NRCAM, SMYD5, IWS1, TNFRSF18, ZFP36L1, GHR, CYLC2, DHX36, HDAC6, CYBB, PTGS1, PAK1, FGF23, NKX2-1, TUBG2, SLCO2B1, CNOT9, FCN3, MMP2, ERBB4, CAMK4, GLMN, SDF4, CLSTN2, CD14, EML4, KCNA10, HCLS1, DOK4, BBS5, MIF, PAN2, CDKN2A, S100A8, CYFIP2, CREBZF, CCP110, GLI2, SEPTIN9, RABGEF1, RPS3, PCGF2, CCNA1, LBP, ZNF703, PLCB1, DMP1, NGDN, SRC, DND1, CTNNBIP1, PTN, P2RX1, CETN2, SFRP2, NCR1, FOXC1, PLPP1, CTLA4, EDC3, MICB, CAND1, HSD17B1, P2RX7, SLC40A1, QRFP, BTBD18, STAT1, DYSF, RGS6, TRMT10B, EFNA1, PLA2G5, TPT1, IL17A, SLC2A8, GPAT4, NPM2, PLA2G7, BAG3, BTAF1, STK25, IFT80, RPL26, BSN, TLX3, IHH, CALR, GPR141, OR10K2, TTC5, TRIM68, SAMHD1, EVL, RPA4, CCT8, CLASP1, PEX14, INS, PCK1, SMO, INSL5, KCNJ12, VPS33A, PTPRN2, CEACAM6, FXYD1, GEM, ERCC3, YOD1, PRKCA, LARGE1, CCM2, PDCD5, ICOS, SFRP1, IRS4, FMO2, CELF4, RASGRF2, DCANP1, PIK3CG, HAUS2, FXYD5, CSNK2B, SUSD5, YES1, CAVIN1, EPHA5, TEK, RIOK2, ATP5IF1, WFIKKN2, COPS2, CHMP4B, KLRK1, PON3, CFP, ATP6AP2, DYNLT3, MCTP1, STX4, GJC2, BIRC3, DIXDC1, TARM1, GPR183, KALRN, TOP1, PCNA, KCNT1, APOE, ENPP1, MARCHF7, TGFBR1, MERTK, TSFM, LPAR1, PIK3CD, SS18, NFIB, ASAH1, TFPI, TADA2B, SELENOT, CD40, PFKFB1, ELOVL2, FCHSD1, SLC5A8, DNASE1L2, HHEX, GUCY1A1, ENTR1, TRMT2B, PTPRK, SIX1, IFI44L, SNRPA1, TAOK1, BTN2A2, CLMP, PPP3CB, PSMB4, MSX2, CFD, DRD1, LCAT, GSK3B, SPRY1, GNA12, NPC1, NDUFC2-KCTD14, BNIP3, LRCH4, FOSB, COX14, HOXC4, DTD2, OGT, ATG13, CHST7, HYOU1, PIGH, RBMX, TIMM8A, RIMS1, GBP2, PAX2, CDC14C, INTU, MT1G, MICALL2, PLK1, NAIP, HLA-DRB1, HEXB, GATA2, FGD3, IRAK1, SPART, CDK13, TNNC2, MND1, ATAD2, MORF4L2, BRSK2, ILRUN, G6PD, HDAC3, TRIM2, HLA-G, OTULIN, BCAR1, KCNT2, CST7, CD93, MORC3, CCDC90B, DDX46, TUBB4A, CARTPT, CCNG1, FUT6, FIZ1, CAV3, RGCC, GABRA5, DLD, LAMP1, RDH8, MGAT5B, SLC22A16, VEGFA, SLC6A8, PATJ, TMEM106A, RYR2, PAFAH1B1, SCNN1G, EPHA4, CHPT1, FAM107A, SMOC2, ECE1, ITGA2, OPTN, HAMP, PROK1, IL12RB1, CACNG5, CAB39, TBL1XR1, PHETA2, SPATA13, CEP131, CRY2, SNRNP70, RDH10, VCL, CDO1, F2R, GRK7, LEF1, GALNTL5, FYN, PSAPL1, CHTF18, SIGLEC1, BSG, DEFB103A, SPRTN, PRC1, OSTC, PPM1B, KIF14, IL4, S1PR5, COP1, EPHA2, PSAP, PROX1, GATAD2A, WNT1, GOLPH3, RACK1, CNOT2, CFLAR, PTPN4, CEP295NL, SLC9A6, GBF1, CEP135, EMILIN1, NFKBIA, VAV3, CLTC, RNASE11, PTPN6, ITCH, FAT1, FOXA1, GPR62, ECT2, CDKL3, FEZF2, NF1, NFKB1, CPEB3, POLG, RHOA, PROKR2, INCENP, NR1D1, CDC42, SH2D3C, GDPD1, GBA2, EOMES, STAM2, ETFA, SSTR1, MYRF, ATG5, CBFB, PTPRB, GABARAPL1, ESPL1, FOXC2, NUDT8, SPRR4, SLC8A1, NR5A1, NRP1, E2F4, FERMT2, MDM2, NOTCH2, GABRR1, CREB3L4, SYT1, TNFAIP3, CCL3, DSCAM, EPO, KRT81, ITPKB, MAPK14, ZSWIM2, IST1, KMT5B, IFT38, DNPEP, ATP6V1E2, RIPK2, KIRREL3, DNASE1L3, SCARB2, CD74, FMO5, SQSTM1, RIOK3, NCAPH2, SMAD3, LY6G6F, CERS1, RAPGEF1, MAD2L2, EIF6, DACT1, GABRA3, PHOSPHO1, VPS35, KCNJ8, PDCD10, NDFIP1, WNK1, CFAP107, PDPK1, GGA2, FGA, HSD17B10, HSD17B14, UQCC5, IL10, BTG2, UBA3, RASGRP1, SPNS2, TTLL6, NFKBIZ, DUSP3, ZAR1L, COLQ, GUF1, FGG, MAP1LC3A, IL23A, KRT17, ATG16L2, ECM1, SGSM2, CHD8, EPHA3, CLRN2, PRDM5, GPC1, UGDH, LRP6, ECSCR, VEGFC, SOX4, RTN4R, EPHB3, EML3, UPF3A, PLEKHA2, USP33, FLOT1, COL27A1, AKR7A2, OSCAR, HCN4, NKX3-1, HSD3B1, RNF31, BIN1, PNP, NPNT, ATXN2, ITGAV, ZNF236, CITED1, SPTBN4, HMGCS2, CRIM1, IGF2, CLCF1, HPDL, CCR1, CADM2, ZC3H3, RPS17, PTK2B, SETDB2, SHH, FCRL3, SEC24B, SENP7, HAND1, NR1H3, SNAPIN, SLC38A11, SLC17A6, HTR1B, MYL3, SLC9B2, CLPX, RAB14, ZNF804A, XCL1, DMAC2, BMERB1, DAPK3, TCIRG1, RDX, TNFSF4, GPC3, FXR1, NMT1, VAMP1, BMP7, LCK, TRH, MET, PRKDC, CCNJL, SCNN1A, CD24, NCKAP1L, GRK5, MAP3K5, SLC39A11, MPPE1, CEP83, PRSS58, MEGF9, CDH4, BMPER, CHID1, H4C12, PPEF2, HSPA8, DLX1, CTNNB1, BAX, CCNE1, PEF1, RGS1, CLCN3, CENATAC, LYPD6, HIP1R, RPS19, SLC17A9, CHRNA10, SELENOS, EFEMP2, CSN1S1, GPR179, BCL2, ZC3H12A, UACA, LGALS3, YIPF5, PLD6, PIP4K2C, CYP1A1, SLC5A1, DSP, SAMD8, ZW10, NT5M, PPP1CA, ETF1, CFAP221, FBXL2, SLC36A1, HDAC9, ZMPSTE24, CHRNA6, RAB34, CDC42EP1, RAPSN, C1QTNF3, FOXJ1, KCNJ9, NPAP1, KIAA0319, SREBF2, LEPROT, SERPIND1, TUFT1, LEP, GIGYF2, SPP2, SELENOK, NFATC4, CDH3, DLG4, VPS54, LSM6, TP53RK, STAT3, HNRNPK, KRTAP4-8, VIL1, STX8, CACNG6, RBBP4, PLXNA3, CFAP119, KIFC2, CNOT1, SHLD2, MAPK8, SKP1, CLTB, FBXO4, SLC2A4, SYT4, RAB5A, TRPM6, FLNA, IL40, TTPA, DCP2, SLC10A1, RFPL1, DISP1, WNT5A, CSH2, GOLGA6A, CSNK1A1, SERPINA3, GZMM, HDAC2, SIRT1, BST2, PTBP1, CETP, CD27, HADHA, IL36G, PDE8B, GNAT1, MAPK7, MSTN, NSD2, DAG1, BRDT, TTN, DNAH5, GLS, TEN1, GRIN1, NUCKS1, SBF1, RAB43, GGTLC2, LOXL2, CCT4, CDT1, B3GALT2, UQCRFS1, SPAST, PDHB, KDM1B, FANCD2, CACNA1I, JMY, LMO2, DOK1, CDH13, PANX1, GRM7, GATB, EYS, DHX29, PTPA, EDNRA, PHF10, MBLAC1, DSCAML1, FOXA3, SLC7A7, MT-CO1, BIN3, BLTP3A, PAK2, ATP5MG, HOMER2, HRG, ATP1A3, CTF1, CLRN1, LGALS9, IL13, CUL4A, KDELR3, BCL6, BIRC2, SLC22A14, SPACA7, COPG1, TTLL3, MAP3K11, GOLGA8A, CNMD, CPQ, TRIM37, PCSK1, RXRA, PDX1, WDR93, LRP2, SLC24A4, MED31, KCNQ1, UBIAD1, BOD1, HM13, CDK5RAP3, CBFA2T2, PCLO, RFPL2, TIFAB, SHOX2, KCNE4, IFNG, CACNA1A, COA6, CORO1C, UBE3A, FASTKD1, RPL27A, RUNX1, CREB1, ERCC6, CERT1, HLA-DRB4, GLE1, ONECUT1, GSTP1, NDUFC2, RARRES2, CD320, CCNB2, SMARCA4, PEX19, IL6, PTGS2, SPTA1, BBS4, CEP68, NUP153, GNA14, EPHX2, PGAP4, BMAL1, NPPA, GRIK2, SLC35A5, PTPN2, NINJ1, NAGLU, SCRIB, DAPK2, STX1B, C9orf72, DMKN, RNF139, NDUFV1, FBXW7, SERP1, NLRP10, MBIP, IL2, FFAR4, GPSM3, TBC1D32, PLD2, FZD1, EHD4
